Paper: PMC7268502 (part 2 of 2)
Source: Rummagene, which extracts columns of genes from supplementary tables. Genes are given as human symbols even where the study used another organism, and not in the table's order.

Column: 12920_2020_731_MOESM4_ESM.xlsx-SVDetect_matchedNormal-gene_name
Caption: four tested cancer cell lines, it was the best performer (Figs. 5, S12, Tables S11-S1**4**)  Additional file 4. CNVcalling HCC2218 CNV calling results for HCC2218
Genes (215): ABCB10 ABCC3 ABI3 ACSF2 ACTA1 AGT ANKRD40 APPBP2 ARF1 ARMC7 ARV1 ATP5MC1 ATP5PD B4GALNT2 BCAS3 BRIP1 BTBD17 C1orf198 C1orf35 CA4 CACNA1G CACNG1 CACNG4 CACNG5 CALCOCO2 CAPN9 CASKIN2 CCSAP CD300A CD300C CD300E CD300LB CD300LD CD300LF CDC42BPA CDH1 CDH3 CDK12 CDR2L CFHR3 CHAD CHCT1 CLTC COG2 COL1A1 COQ8A DAZ1 DAZ2 DISC1 DLX3 DLX4 DNAI2 EGLN1 EME1 EPN3 ERBB2 ERLN EXOC8 FADS6 FAM117A FAM89A FDXR FSAF1 GALNT2 GGA3 GIP GJC2 GNGT2 GNPAT GPR142 GPRC5C GRB2 GRB7 GRIN2C GUK1 H2AC25 H3-4 HEATR6 HELZ HID1 HOXB1 HOXB13 HOXB2 HOXB3 HOXB4 HOXB5 HOXB6 HOXB7 HOXB8 HOXB9 IBA57 IGF2BP1 INTS2 ITGA3 ITPKB JMJD4 JPT1 KAT7 KCTD2 KDM5D KIF19 LCE3C LIN9 LLGL2 LRRC59 LUC7L3 MAP10 MED13 MIEN1 MIF4GD MIXL1 MRPL27 MRPL55 MRPL58 MRPS7 MYCBPAP MYO15B NACA2 NAT9 NEUROD2 NGFR NHERF1 NLGN4Y NT5C NTPCR NUP133 NUP85 NXPH3 OBSCN OTOP2 OTOP3 PARP1 PCDH11Y PCNX2 PDK2 PGAP3 PGBD5 PHB1 PHOSPHO1 PNMT PPM1D PPP1R1B PRAC1 PRKCA PRSS38 PSEN2 PTRH2 RAB37 RAB4A RBMY1J RECQL5 RHOU RNF187 RNFT1 RPL38 RPS4Y1 RPS6KB1 RSAD1 SAMD14 SAP30BP SCAPER SDK2 SGCA SIPA1L2 SKAP1 SLC16A5 SLC25A19 SLC35B1 SLC38A12 SMIM5 SNAP47 SNF8 SNTG1 SPAG9 SPATA20 SPOP SPRTN STARD3 STUM SUMO2 TAC4 TAF5L TBL1Y TBX2 TBX4 TCAP TGIF2LY TMEM92 TMEM94 TOB1 TRIM11 TRIM17 TRIM67 TSEN54 TSNAX TTC13 TTLL6 TTYH2 TUBD1 UBE2Z UGT2B17 URB2 USH1G USP32 USP9Y UTY VCY VCY1B VMP1 WFIKKN2 WNT3A WNT9A XYLT2 ZNF652 ZNF678

Column: 12920_2020_731_MOESM11_ESM.xlsx-CNVnator-gene_name
Caption: coverage levels (Figs. 4, S13- S15, Tables S8-S10, Additional files 7, 8, 9, 10, **11**)  Additional file 11. CNVcalling SKBR3–5 cells CNV calling results for SKBR3–5 cells
Genes (175): ANXA13 ARF5 ARL5C ATAD2 ATP6V1F BTNL3 C8orf76 CACNB1 CALB1 CALU CASC3 CCDC136 CDC6 CDH1 CDH3 CDK12 CNBD1 COL14A1 COLEC10 CSF3 CSMD3 DCAF4L2 DECR1 DEPTOR DERL1 DSCC1 EIF3H ELOC ENPP2 ERBB2 EXT1 FAM91A1 FBXL20 FBXO32 FER1L6 FLNC FOXP2 FSCN3 GARIN1A GARIN1B GCC1 GDAP1 GRB7 GRM8 GSDMA GSDMB HAS2 HEY1 HNF4G IKZF3 IL7 IMPDH1 IRF5 JPH1 KCNB2 KCNQ3 KLHL38 KRT33A KRT33B KRT34 KRTAP16-1 KRTAP17-1 KRTAP29-1 KRTAP4-1 KRTAP4-12 KRTAP4-2 KRTAP4-3 KRTAP4-4 KRTAP4-5 KRTAP4-6 KRTAP9-1 KRTAP9-2 KRTAP9-3 KRTAP9-4 KRTAP9-8 KRTAP9-9 LACTB2 LEP LRRC3C LRRC4 LRRC69 LY96 MED1 MED24 METTL2B MMP16 MRPL13 MRPS28 MSC MSL1 MTBP MTSS1 MYC NBN NDUFB9 NECAB1 NEUROD2 NR1D1 NTAQ1 OPN1SW ORMDL3 OSGIN2 OTUD6B PAX4 PEX2 PGAP3 PIP4P2 PKIA PLXDC1 PNMT POU5F1B PPP1R1B PRRT4 PSMD3 RAPGEFL1 RBM28 RDH10 RIPK2 RNF139 RPL19 RPL7 RPSA2 SACK1A SAMD12 SLC26A7 SLC30A8 SNAI2 SND1 SNTB1 STAC2 STARD3 STAU2 STMN2 TAF2 TATDN1 TCAP TENM2 TERF1 THRA TMEM65 TMEM70 TNFRSF11B TPD52 TRAM1 TRPA1 TRPS1 TYW2 UBE2W WIPF2 XKR9 ZBTB10 ZFHX4 ZHX1 ZHX2 ZNF100 ZNF208 ZNF257 ZNF429 ZNF43 ZNF493 ZNF626 ZNF675 ZNF676 ZNF681 ZNF704 ZNF724 ZNF729 ZNF730 ZNF737 ZNF738 ZNF800 ZNF91 ZNF98 ZNF99 ZPBP2

Column: 12920_2020_731_MOESM10_ESM.xlsx-CNVnator-gene_name
Caption: and MCC in the majority of the coverage levels (Figs. 4, S13- S15, Tables S8-S**10**)  Additional file 10. CNVcalling SKBR3–4 cells CNV calling results for SKBR3–4 cells
Genes (176): ANXA13 ARF5 ARL5C ATAD2 ATP6V1F BTNL3 C8orf76 CACNB1 CALB1 CALU CASC3 CCDC136 CDC6 CDH1 CDH3 CDK12 CNBD1 COL14A1 COLEC10 CSF3 CSMD3 DCAF4L2 DECR1 DEPTOR DERL1 DSCC1 EIF3H ELOC ENPP2 ERBB2 EXT1 FAM91A1 FBXL20 FBXO32 FER1L6 FLNC FOXP2 FSCN3 GARIN1A GARIN1B GCC1 GDAP1 GRB7 GRM8 GSDMA GSDMB HAS2 HEY1 HNF4G IKZF3 IL7 IMPDH1 IRF5 JPH1 KCNB2 KCNQ3 KLHL38 KRT33A KRT33B KRT34 KRTAP16-1 KRTAP17-1 KRTAP29-1 KRTAP4-12 KRTAP4-4 KRTAP4-5 KRTAP4-6 KRTAP9-2 KRTAP9-3 KRTAP9-4 KRTAP9-8 KRTAP9-9 LACTB2 LEP LRRC3C LRRC4 LRRC69 LY96 MED1 MED24 MED30 METTL2B MMP16 MRPL13 MRPS28 MSC MSL1 MTBP MTSS1 MYC NBN NDUFB9 NECAB1 NEUROD2 NR1D1 NTAQ1 OPN1SW ORMDL3 OSGIN2 OTUD6B PAX4 PEX2 PGAP3 PIP4P2 PKIA PLXDC1 PNMT POU5F1B PPP1R1B PRRT4 PSMD3 RAPGEFL1 RBM28 RDH10 RIPK2 RNF139 RPL19 RPL7 RPSA2 SACK1A SAMD12 SLC26A7 SLC30A8 SNAI2 SND1 SNTB1 STAC2 STARD3 STAU2 STMN2 TAF2 TATDN1 TCAP TENM2 TERF1 THRA TMEM65 TMEM70 TNFRSF11B TPD52 TRAM1 TRPA1 TRPS1 TYW2 UBE2W WIPF2 XKR9 ZBTB10 ZFHX4 ZHX1 ZHX2 ZNF100 ZNF208 ZNF257 ZNF429 ZNF43 ZNF430 ZNF431 ZNF493 ZNF626 ZNF675 ZNF676 ZNF681 ZNF704 ZNF708 ZNF724 ZNF729 ZNF730 ZNF737 ZNF738 ZNF800 ZNF85 ZNF91 ZNF98 ZNF99 ZPBP2

Column: 12920_2020_731_MOESM9_ESM.xlsx-FREEC-gene_name
Caption: of the coverage levels (Figs. 4, S13- S15, Tables S8-S10, Additional files 7, 8, **9**)  Additional file 9. CNVcalling SKBR3–3 cells CNV calling results for SKBR3–3 cells
Genes (166): ANXA13 ARF5 ARL5C ATAD2 ATP6V1F BTNL3 C8orf76 CACNB1 CALU CASC3 CCDC136 CDC6 CDH1 CDH3 CDK12 CNBD1 COL14A1 COLEC10 CSF3 CSMD3 DCAF4L2 DEPTOR DERL1 DSCC1 EIF3H ELOC ENPP2 ERBB2 EXT1 FAM91A1 FBXL20 FBXO32 FER1L6 FLNC FOXP2 FSCN3 GARIN1A GARIN1B GCC1 GDAP1 GRB7 GRM8 GSDMA GSDMB HAS2 HEY1 HNF4G IKZF3 IL7 IMPDH1 IRF5 JPH1 KCNB2 KCNQ3 KLHL38 KRT33A KRT33B KRT34 KRTAP16-1 KRTAP17-1 KRTAP29-1 KRTAP4-12 KRTAP4-4 KRTAP4-5 KRTAP4-6 LACTB2 LEP LRRC3C LRRC4 LRRC69 LY96 MED1 MED24 MED30 METTL2B MMP16 MRPL13 MRPS28 MSC MSL1 MTBP MTSS1 MYC NDUFB9 NECAB1 NEUROD2 NR1D1 NTAQ1 OPN1SW ORMDL3 OTUD6B PAX4 PEX2 PGAP3 PIP4P2 PKIA PLXDC1 PNMT POU5F1B PPP1R1B PRRT4 PSMD3 RAPGEFL1 RBM28 RDH10 RIPK2 RNF139 RPL19 RPL7 RPSA2 SACK1A SAMD12 SLC26A7 SLC30A8 SNAI2 SND1 SNTB1 STAC2 STARD3 STAU2 STMN2 TAF2 TATDN1 TCAP TENM2 TERF1 THRA TMEM65 TMEM70 TNFRSF11B TPD52 TRAM1 TRPA1 TRPS1 TYW2 UBE2W WIPF2 XKR9 ZBTB10 ZFHX4 ZHX1 ZHX2 ZNF100 ZNF208 ZNF257 ZNF429 ZNF43 ZNF430 ZNF431 ZNF493 ZNF626 ZNF675 ZNF676 ZNF681 ZNF704 ZNF708 ZNF724 ZNF729 ZNF730 ZNF737 ZNF738 ZNF800 ZNF85 ZNF91 ZNF98 ZNF99

Column: 12920_2020_731_MOESM9_ESM.xlsx-CNVnator-gene_name
Caption: of the coverage levels (Figs. 4, S13- S15, Tables S8-S10, Additional files 7, 8, **9**)  Additional file 9. CNVcalling SKBR3–3 cells CNV calling results for SKBR3–3 cells
Genes (157): ANXA13 ARF5 ARL5C ATAD2 ATP6V1F BTNL3 C8orf76 CACNB1 CALB1 CALU CASC3 CCDC136 CDC6 CDH1 CDH3 CDK12 CNBD1 COL14A1 COLEC10 CSF3 CSMD3 DECR1 DEPTOR DERL1 DSCC1 EIF3H ELOC ENPP2 ERBB2 EXT1 FBXL20 FBXO32 FER1L6 FLNC FOXP2 FSCN3 GARIN1A GARIN1B GCC1 GDAP1 GRB7 GRM8 GSDMA GSDMB HAS2 HNF4G IKZF3 IL7 IMPDH1 IRF5 JPH1 KCNB2 KCNQ3 KLHL38 KRT33A KRT33B KRT34 KRTAP16-1 KRTAP17-1 KRTAP29-1 KRTAP4-1 KRTAP4-12 KRTAP4-2 KRTAP4-3 KRTAP4-4 KRTAP4-5 KRTAP4-6 KRTAP9-1 KRTAP9-2 KRTAP9-3 KRTAP9-4 KRTAP9-8 KRTAP9-9 LACTB2 LEP LRRC3C LRRC4 LRRC69 LY96 MED1 MED24 MED30 METTL2B MMP16 MRPL13 MRPS28 MSC MSL1 MTBP MTSS1 MYC NBN NDUFB9 NECAB1 NEUROD2 NR1D1 NTAQ1 OPN1SW ORMDL3 OSGIN2 OTUD6B PAX4 PEX2 PGAP3 PIP4P2 PKIA PLXDC1 PNMT POU5F1B PPP1R1B PRRT4 PSMD3 RAPGEFL1 RBM28 RDH10 RIPK2 RNF139 RPL19 RPL7 SACK1A SAMD12 SLC26A7 SLC30A8 SNAI2 SND1 SNTB1 STAC2 STARD3 STAU2 STMN2 TAF2 TATDN1 TCAP TENM2 TERF1 THRA TMEM65 TMEM70 TNFRSF11B TPD52 TRAM1 TRPA1 TRPS1 TYW2 UBE2W WIPF2 XKR9 ZBTB10 ZFHX4 ZHX1 ZHX2 ZNF208 ZNF704 ZNF729 ZNF737 ZNF800 ZPBP2

Column: 12920_2020_731_MOESM5_ESM.xlsx-ReadDepth-cosmic_gene; 12920_2020_731_MOESM5_ESM.xlsx-ReadDepth-gene_ID; 12920_2020_731_MOESM5_ESM.xlsx-SVDetect_simNormal-cosmic_gene; 12920_2020_731_MOESM5_ESM.xlsx-SVDetect_simNormal-gene_name; 12920_2020_731_MOESM5_ESM.xlsx-SVDetect_simNormal-gene_ID; and 12 more
Caption: In three of four tested cancer cell lines, it was the best performer (Figs. **5**)  Additional file 5. CNVcalling MCF7 CNV calling results for MCF7
Genes (72): ADAMTS9 AMELY APPBP2 ATP8B4 ATXN7 BCAS1 BCAS3 BCAS4 BMP7 BRIP1 CA4 CDKN2A CDY1 CDY1B CHCT1 CYP24A1 DDX3Y DOK5 DTWD1 EIF1AY EYA2 FAM227B FGF7 GABPB1 HDC HEATR6 HSFY1 HSFY2 INTS2 KDM5D LCE3B LCE3C MTAP NACA2 NCOA3 NLGN4Y NTNG1 PARD6B PFDN4 PPM1D PPM1E PRICKLE2 PRMT6 PSMD6 RAD51C RBMY1F RBMY1J RNFT1 RPS4Y1 RPS4Y2 RPS6KB1 SCAPER SKA2 SLC27A2 SRY SULF2 TBX2 TBX4 TENM3 TEX14 TMSB4Y TRIM37 TUBD1 USP32 USP9Y UTY VCY VCY1B VMP1 ZFY ZMYND8 ZNF217

Column: 12920_2020_731_MOESM5_ESM.xlsx-ReadDepth-gene_name; 12920_2020_731_MOESM5_ESM.xlsx-MetaCNV-gene_name
Caption: In three of four tested cancer cell lines, it was the best performer (Figs. **5**)  Additional file 5. CNVcalling MCF7 CNV calling results for MCF7
Genes (52): ADAMTS9 APPBP2 ATP8B4 ATXN7 BCAS1 BCAS3 BCAS4 BMP7 BRIP1 CA4 CDKN2A CHCT1 CYP24A1 DOK5 DTWD1 EYA2 FAM227B FGF7 GABPB1 HDC HEATR6 INTS2 LCE3B LCE3C MTAP NACA2 NCOA3 NTNG1 PARD6B PFDN4 PPM1D PPM1E PRICKLE2 PRMT6 PSMD6 RAD51C RNFT1 RPS6KB1 SCAPER SKA2 SLC27A2 SULF2 TBX2 TBX4 TENM3 TEX14 TRIM37 TUBD1 USP32 VMP1 ZMYND8 ZNF217

Column: 12920_2020_731_MOESM5_ESM.xlsx-FREEC-gene_name
Caption: In three of four tested cancer cell lines, it was the best performer (Figs. **5**)  Additional file 5. CNVcalling MCF7 CNV calling results for MCF7
Genes (48): ADAMTS9 APPBP2 ATP8B4 ATXN7 BCAS1 BCAS3 BCAS4 BMP7 BRIP1 CA4 CHCT1 CYP24A1 DOK5 DTWD1 EYA2 FAM227B FGF7 GABPB1 HDC HEATR6 INTS2 NACA2 NCOA3 NTNG1 PARD6B PFDN4 PPM1D PPM1E PRICKLE2 PRMT6 PSMD6 RAD51C RNFT1 RPS6KB1 SCAPER SKA2 SLC27A2 SULF2 TBX2 TBX4 TENM3 TEX14 TRIM37 TUBD1 USP32 VMP1 ZMYND8 ZNF217

Column: 12920_2020_731_MOESM2_ESM.xlsx-HCC1187-cosmic_gene; 12920_2020_731_MOESM3_ESM.xlsx-ReadDepth-cosmic_gene; 12920_2020_731_MOESM3_ESM.xlsx-SVDetect_simNormal-cosmic_gene; 12920_2020_731_MOESM3_ESM.xlsx-SVDetect_matchedNormal-cosmic_gene; 12920_2020_731_MOESM3_ESM.xlsx-FREEC-cosmic_gene; and 5 more
Caption: deleted genes that were publicly available along with well-studied cancer cell lines (Additional file **2**)  Additional file 2. CCLs knownCNVs Supplementary table containing genes per cancer cell line, incl. Copy number, segment length and evaluation length
Genes (194): ADAM30 ADARB2 AKR1C1 AKR1C2 AKR1C3 AKR1C4 AKR1E2 ALG10 AMELY ANKRD12 ANKRD16 ANXA11 APCDD1 ASB13 BEND7 BMI1 BPY2 BTNL3 BYSL C6orf132 CALML3 CALML5 CAMK1D CCDC3 CCND3 CDC123 CDS2 CDY1 CDY1B CELF2 CHGB COMMD3 CRLS1 DAZ1 DAZ2 DDX3Y DHTKD1 DNAJC1 DYDC1 DYDC2 ECHDC3 EIF1AY EIF5AL1 EPHA3 ETV6 FBH1 FBXL20 FERMT1 FOXP4 FRMD4A FRS3 GDAP2 GDI2 GPCPD1 GPHB5 GTPBP4 GUCA1A GUCA1B HAO2 HMGCS2 HSD3B1 HSD3B2 HSFY1 HSFY2 HYDIN IDI1 IDI2 KANSL1 KDM5D KLF6 LARP4B LCE3C LRRN4 LRTM3 LTBP1 MALRD1 MAN1A2 MAT1A MCM10 MCM8 MDFI MED20 METTL21C MLLT10 MRPS10 MYO9A NAPG NCR2 NDUFV2 NEBL NET1 NLGN4Y NOTCH2 NRG3 NUDT5 NUTM2B NUTM2E OPTN OR51A2 PCNA PFKP PGC PHGDH PHYH PIEZO2 PITRM1 PLAC9 PLXDC2 POGLUT2 POLR3A PPIF PPP2R5E PPP4R1 PRICKLE4 PRND PRNP PROKR2 PROSER2 PRPF18 PRXL2A PRY PRY2 PUM1 RAB31 RALBP1 RASSF2 RBMY1A1 RBMY1B RBMY1E RBMY1F RBMY1J REG4 RHOJ RPS24 RPS4Y1 RPS4Y2 SCN1A SEC61A2 SENP8 SEPHS1 SFTPA1 SFTPA2 SFTPD SGK1 SGPP1 SH2D4B SHLD1 SIRPB1 SKIDA1 SLC23A2 SLC2A12 SPAG17 SPAG6 SRY TAF8 TASOR2 TBL1Y TBX15 TENT5C TEX30 TFEB TGIF2LY TMEM230 TMEM254 TMSB4Y TOMM6 TPP2 TRERF1 TRIM45 TRMT6 TSPAN14 TTF2 TUBAL3 TWSG1 TXNDC2 UCMA UCN3 UPF2 USP49 USP6NL USP9Y UTY VAPA VCY VCY1B VTCN1 WARS2 WDR3 WDR37 WDR89 ZCCHC24 ZFY ZMIZ1 ZNF697

Column: 12920_2020_731_MOESM2_ESM.xlsx-HCC1187-gene_ID; 12920_2020_731_MOESM3_ESM.xlsx-ReadDepth-gene_ID; 12920_2020_731_MOESM3_ESM.xlsx-SVDetect_simNormal-gene_ID; 12920_2020_731_MOESM3_ESM.xlsx-SVDetect_matchedNormal-gene_ID; 12920_2020_731_MOESM3_ESM.xlsx-FREEC-gene_ID; and 3 more
Genes (192): ADAM30 ADARB2 AKR1C1 AKR1C2 AKR1C4 AKR1E2 ALG10 AMELY ANKRD12 ANKRD16 ANXA11 APCDD1 ASB13 BEND7 BMI1 BPY2 BTNL3 BYSL C6orf132 CALML3 CALML5 CAMK1D CCDC3 CCND3 CDC123 CDS2 CDY1 CDY1B CELF2 CHGB COMMD3 CRLS1 DAZ1 DAZ2 DDX3Y DHTKD1 DNAJC1 DYDC1 DYDC2 ECHDC3 EIF1AY EIF5AL1 EPHA3 ETV6 FBH1 FBXL20 FERMT1 FOXP4 FRMD4A FRS3 GDAP2 GDI2 GPCPD1 GPHB5 GTPBP4 GUCA1A GUCA1B HAO2 HMGCS2 HSD3B1 HSD3B2 HSFY1 HSFY2 HYDIN IDI1 IDI2 KANSL1 KDM5D KLF6 LARP4B LCE3C LRRN4 LRTM3 LTBP1 MALRD1 MAN1A2 MAT1A MCM10 MCM8 MDFI MED20 METTL21C MLLT10 MRPS10 MYO9A NAPG NCR2 NDUFV2 NEBL NET1 NLGN4Y NOTCH2 NRG3 NUDT5 NUTM2B NUTM2E OPTN OR51A2 PCNA PFKP PGC PHGDH PHYH PIEZO2 PITRM1 PLAC9 PLXDC2 POGLUT2 POLR3A PPIF PPP2R5E PPP4R1 PRND PRNP PROKR2 PROSER2 PRPF18 PRXL2A PRY PRY2 PUM1 RAB31 RALBP1 RASSF2 RBMY1A1 RBMY1B RBMY1E RBMY1F RBMY1J REG4 RHOJ RPS24 RPS4Y1 RPS4Y2 SCN1A SEC61A2 SENP8 SEPHS1 SFTPA1 SFTPA2 SFTPD SGK1 SGPP1 SH2D4B SHLD1 SIRPB1 SKIDA1 SLC23A2 SLC2A12 SPAG17 SPAG6 SRY TAF8 TASOR2 TBL1Y TBX15 TENT5C TEX30 TFEB TGIF2LY TMEM230 TMEM254 TMSB4Y TOMM6 TPP2 TRERF1 TRIM45 TRMT6 TSPAN14 TTF2 TUBAL3 TWSG1 TXNDC2 UCMA UCN3 UPF2 USP49 USP6NL USP9Y UTY VAPA VCY VCY1B VTCN1 WARS2 WDR3 WDR37 WDR89 ZCCHC24 ZFY ZMIZ1 ZNF697

Column: 12920_2020_731_MOESM3_ESM.xlsx-ReadDepth-gene_name; 12920_2020_731_MOESM3_ESM.xlsx-MetaCNV-gene_name
Caption: cell lines, it was the best performer (Figs. 5, S12, Tables S11-S14, Additional files **3**)  Additional file 3. CNVcalling HCC1187 CNV calling results for HCC1187
Genes (164): ADAM30 ADARB2 AKR1C1 AKR1C2 AKR1C3 AKR1C4 AKR1E2 ALG10 ANKRD12 ANKRD16 ANXA11 APCDD1 ASB13 BEND7 BMI1 BTNL3 BYSL C6orf132 CALML3 CALML5 CAMK1D CCDC3 CCND3 CDC123 CDS2 CELF2 CHGB COMMD3 CRLS1 DHTKD1 DNAJC1 DYDC1 DYDC2 ECHDC3 EIF5AL1 EPHA3 ETV6 FBH1 FBXL20 FERMT1 FOXP4 FRMD4A FRS3 GDAP2 GDI2 GPCPD1 GPHB5 GTPBP4 GUCA1A GUCA1B HAO2 HMGCS2 HSD3B1 HSD3B2 HYDIN IDI1 IDI2 KANSL1 KLF6 LARP4B LCE3C LRRN4 LRTM3 LTBP1 MALRD1 MAN1A2 MAT1A MCM10 MCM8 MDFI MED20 METTL21C MLLT10 MRPS10 MYO9A NAPG NCR2 NDUFV2 NEBL NET1 NOTCH2 NRG3 NUDT5 NUTM2B NUTM2E OPTN OR51A2 PCNA PFKP PGC PHGDH PHYH PIEZO2 PITRM1 PLAC9 PLXDC2 POGLUT2 POLR3A PPIF PPP2R5E PPP4R1 PRICKLE4 PRND PRNP PROKR2 PROSER2 PRPF18 PRXL2A PUM1 RAB31 RALBP1 RASSF2 REG4 RHOJ RPS24 SCN1A SEC61A2 SENP8 SEPHS1 SFTPA1 SFTPA2 SFTPD SGK1 SGPP1 SH2D4B SHLD1 SIRPB1 SKIDA1 SLC23A2 SLC2A12 SPAG17 SPAG6 TAF8 TASOR2 TBX15 TENT5C TEX30 TFEB TMEM230 TMEM254 TOMM6 TPP2 TRERF1 TRIM45 TRMT6 TSPAN14 TTF2 TUBAL3 TWSG1 TXNDC2 UCMA UCN3 UPF2 USP49 USP6NL VAPA VTCN1 WARS2 WDR3 WDR37 WDR89 ZCCHC24 ZMIZ1 ZNF697

Column: 12920_2020_731_MOESM3_ESM.xlsx-SVDetect_simNormal-gene_name
Caption: cell lines, it was the best performer (Figs. 5, S12, Tables S11-S14, Additional files **3**)  Additional file 3. CNVcalling HCC1187 CNV calling results for HCC1187
Genes (169): ADAM30 ADARB2 AKR1C1 AKR1C2 AKR1C3 AKR1C4 AKR1E2 ALG10 ANKRD12 ANKRD16 ANXA11 APCDD1 ASB13 BEND7 BMI1 BTNL3 BYSL C6orf132 CALML3 CALML5 CAMK1D CCDC3 CCND3 CDC123 CDS2 CELF2 CHGB COMMD3 CRLS1 DHTKD1 DNAJC1 DYDC1 DYDC2 ECHDC3 EIF5AL1 EPHA3 ETV6 FBH1 FBXL20 FERMT1 FOXP4 FRMD4A FRS3 GDAP2 GDI2 GPCPD1 GTPBP4 GUCA1A GUCA1B HAO2 HMGCS2 HSD3B1 HSD3B2 HYDIN IDI1 IDI2 KANSL1 KLF6 LARP4B LCE3C LRRN4 LRTM3 LTBP1 MALRD1 MAN1A2 MAT1A MCM10 MCM8 MDFI MED20 METTL21C MLLT10 MRPS10 MYO9A NAPG NCR2 NDUFV2 NEBL NET1 NLGN4Y NOTCH2 NRG3 NUDT5 NUTM2B NUTM2E OPTN OR51A2 PCNA PFKP PGC PHGDH PHYH PIEZO2 PITRM1 PLAC9 PLXDC2 POGLUT2 POLR3A PPIF PPP2R5E PPP4R1 PRICKLE4 PRND PRNP PROKR2 PROSER2 PRPF18 PRXL2A PUM1 RAB31 RALBP1 RASSF2 RBMY1J REG4 RHOJ RPS24 RPS4Y1 SCN1A SEC61A2 SEPHS1 SFTPA1 SFTPA2 SFTPD SGK1 SH2D4B SHLD1 SIRPB1 SKIDA1 SLC23A2 SLC2A12 SPAG17 SPAG6 TAF8 TASOR2 TBL1Y TBX15 TENT5C TEX30 TFEB TGIF2LY TMEM230 TMEM254 TOMM6 TPP2 TRERF1 TRIM45 TRMT6 TSPAN14 TTF2 TUBAL3 TWSG1 TXNDC2 UCMA UCN3 UPF2 USP49 USP6NL UTY VAPA VCY VCY1B VTCN1 WARS2 WDR3 WDR37 WDR89 ZCCHC24 ZMIZ1 ZNF697

Column: 12920_2020_731_MOESM3_ESM.xlsx-SVDetect_matchedNormal-gene_name
Caption: cell lines, it was the best performer (Figs. 5, S12, Tables S11-S14, Additional files **3**)  Additional file 3. CNVcalling HCC1187 CNV calling results for HCC1187
Genes (174): ADAM30 ADARB2 AKR1C1 AKR1C2 AKR1C3 AKR1C4 AKR1E2 ALG10 ANKRD12 ANKRD16 ANXA11 APCDD1 ASB13 BEND7 BMI1 BTNL3 BYSL C6orf132 CALML3 CALML5 CAMK1D CCDC3 CCND3 CDC123 CDS2 CELF2 CHGB COMMD3 CRLS1 DAZ1 DHTKD1 DNAJC1 DYDC1 DYDC2 ECHDC3 EIF5AL1 EPHA3 ETV6 FBH1 FBXL20 FERMT1 FOXP4 FRMD4A FRS3 GDAP2 GDI2 GPCPD1 GPHB5 GTPBP4 GUCA1A GUCA1B HAO2 HMGCS2 HSD3B1 HSD3B2 HYDIN IDI1 IDI2 KANSL1 KLF6 LARP4B LCE3C LRRN4 LRTM3 LTBP1 MALRD1 MAN1A2 MAT1A MCM10 MCM8 MDFI MED20 METTL21C MLLT10 MRPS10 MYO9A NAPG NCR2 NDUFV2 NEBL NET1 NLGN4Y NOTCH2 NRG3 NUDT5 NUTM2B NUTM2E OPTN OR51A2 PCNA PFKP PGC PHGDH PHYH PIEZO2 PITRM1 PLAC9 PLXDC2 POGLUT2 POLR3A PPIF PPP2R5E PPP4R1 PRICKLE4 PRND PRNP PROKR2 PROSER2 PRPF18 PRXL2A PUM1 RAB31 RALBP1 RASSF2 RBMY1J REG4 RHOJ RPS24 RPS4Y1 SCN1A SEC61A2 SENP8 SEPHS1 SFTPA1 SFTPA2 SFTPD SGK1 SGPP1 SH2D4B SHLD1 SIRPB1 SKIDA1 SLC23A2 SLC2A12 SPAG17 SPAG6 TAF8 TASOR2 TBL1Y TBX15 TENT5C TEX30 TFEB TGIF2LY TMEM230 TMEM254 TOMM6 TPP2 TRERF1 TRIM45 TRMT6 TSPAN14 TTF2 TUBAL3 TWSG1 TXNDC2 UCMA UCN3 UPF2 USP49 USP6NL UTY VAPA VCY VCY1B VTCN1 WARS2 WDR3 WDR37 WDR89 ZCCHC24 ZFY ZMIZ1 ZNF697

Column: 12920_2020_731_MOESM3_ESM.xlsx-FREEC-gene_name
Caption: cell lines, it was the best performer (Figs. 5, S12, Tables S11-S14, Additional files **3**)  Additional file 3. CNVcalling HCC1187 CNV calling results for HCC1187
Genes (163): ADAM30 ADARB2 AKR1C1 AKR1C2 AKR1C3 AKR1C4 AKR1E2 ALG10 ANKRD12 ANKRD16 ANXA11 APCDD1 ASB13 BEND7 BMI1 BTNL3 BYSL C6orf132 CALML3 CALML5 CAMK1D CCDC3 CCND3 CDC123 CDS2 CELF2 CHGB COMMD3 CRLS1 DHTKD1 DNAJC1 DYDC1 DYDC2 ECHDC3 EIF5AL1 EPHA3 ETV6 FBH1 FBXL20 FERMT1 FOXP4 FRMD4A FRS3 GDAP2 GDI2 GPCPD1 GPHB5 GTPBP4 GUCA1A GUCA1B HAO2 HMGCS2 HSD3B1 HSD3B2 HYDIN IDI1 IDI2 KANSL1 KLF6 LARP4B LCE3C LRRN4 LRTM3 LTBP1 MALRD1 MAN1A2 MAT1A MCM10 MCM8 MDFI MED20 METTL21C MLLT10 MRPS10 MYO9A NAPG NCR2 NDUFV2 NEBL NET1 NOTCH2 NRG3 NUDT5 NUTM2B NUTM2E OPTN PCNA PFKP PGC PHGDH PHYH PIEZO2 PITRM1 PLAC9 PLXDC2 POGLUT2 POLR3A PPIF PPP2R5E PPP4R1 PRICKLE4 PRND PRNP PROKR2 PROSER2 PRPF18 PRXL2A PUM1 RAB31 RALBP1 RASSF2 REG4 RHOJ RPS24 SCN1A SEC61A2 SENP8 SEPHS1 SFTPA1 SFTPA2 SFTPD SGK1 SGPP1 SH2D4B SHLD1 SIRPB1 SKIDA1 SLC23A2 SLC2A12 SPAG17 SPAG6 TAF8 TASOR2 TBX15 TENT5C TEX30 TFEB TMEM230 TMEM254 TOMM6 TPP2 TRERF1 TRIM45 TRMT6 TSPAN14 TTF2 TUBAL3 TWSG1 TXNDC2 UCMA UCN3 UPF2 USP49 USP6NL VAPA VTCN1 WARS2 WDR3 WDR37 WDR89 ZCCHC24 ZMIZ1 ZNF697

Column: 12920_2020_731_MOESM8_ESM.xlsx-FREEC-gene_name
Caption: and MCC in the majority of the coverage levels (Figs. 4, S13- S15, Tables S**8**)  Additional file 8. CNVcalling SKBR3–2 cells CNV calling results for SKBR3–2 cells
Genes (177): ANXA13 ARF5 ARL5C ATAD2 BTNL3 C8orf76 CACNB1 CALB1 CALU CASC3 CDC6 CDH1 CDH3 CDK12 CNBD1 COL14A1 COLEC10 CSF3 CSMD3 DCAF4L2 DECR1 DEPTOR DERL1 DSCC1 EIF3H ELOC ENPP2 ERBB2 EXT1 FAM91A1 FBXL20 FBXO32 FER1L6 FOXP2 FSCN3 GARIN1A GARIN1B GCC1 GDAP1 GRB7 GRM8 GSDMA GSDMB HAS2 HEY1 HNF4G IKZF3 IL7 IMPDH1 IRF5 JPH1 KCNB2 KCNQ3 KLHL38 KRT33A KRT33B KRT34 KRTAP16-1 KRTAP17-1 KRTAP29-1 KRTAP4-1 KRTAP4-12 KRTAP4-2 KRTAP4-3 KRTAP4-4 KRTAP4-5 KRTAP4-6 KRTAP9-1 KRTAP9-2 KRTAP9-3 KRTAP9-4 KRTAP9-8 KRTAP9-9 LACTB2 LEP LRRC3C LRRC4 LRRC69 LY96 MED1 MED24 MED30 METTL2B MMP16 MRPL13 MRPS28 MSC MSL1 MTBP MTSS1 MYC NBN NDUFB9 NECAB1 NEUROD2 NR1D1 NTAQ1 OPN1SW ORMDL3 OSGIN2 OTUD6B PAX4 PEX2 PGAP3 PIP4P2 PKIA PLXDC1 PNMT POU5F1B PPP1R1B PRRT4 PSMD3 RAPGEFL1 RBM28 RDH10 RIPK2 RNF139 RPL19 RPL7 RPSA2 SACK1A SAMD12 SLC26A7 SLC30A8 SNAI2 SND1 SNTB1 STAC2 STARD3 STAU2 STMN2 TAF2 TATDN1 TCAP TENM2 TERF1 THRA TMEM65 TMEM70 TNFRSF11B TPD52 TRAM1 TRPA1 TRPS1 TYW2 UBE2W WIPF2 XKR9 ZBTB10 ZFHX4 ZHX1 ZHX2 ZNF100 ZNF208 ZNF257 ZNF429 ZNF43 ZNF430 ZNF431 ZNF493 ZNF626 ZNF675 ZNF676 ZNF681 ZNF704 ZNF708 ZNF724 ZNF729 ZNF730 ZNF737 ZNF738 ZNF800 ZNF85 ZNF91 ZNF98 ZNF99 ZPBP2

Column: 12920_2020_731_MOESM8_ESM.xlsx-CNVnator-gene_name
Caption: and MCC in the majority of the coverage levels (Figs. 4, S13- S15, Tables S**8**)  Additional file 8. CNVcalling SKBR3–2 cells CNV calling results for SKBR3–2 cells
Genes (174): ANXA13 ARF5 ARL5C ATAD2 ATP6V1F BTNL3 C8orf76 CACNB1 CALB1 CALU CASC3 CCDC136 CDC6 CDH1 CDH3 CDK12 CNBD1 COL14A1 COLEC10 CSF3 CSMD3 DCAF4L2 DECR1 DEPTOR DERL1 DSCC1 EIF3H ELOC ENPP2 ERBB2 EXT1 FAM91A1 FBXL20 FBXO32 FER1L6 FLNC FOXP2 FSCN3 GARIN1A GARIN1B GCC1 GDAP1 GRB7 GRM8 GSDMA GSDMB HAS2 HEY1 HNF4G IKZF3 IL7 IMPDH1 IRF5 JPH1 KCNB2 KCNQ3 KLHL38 KRT33A KRT33B KRT34 KRTAP16-1 KRTAP17-1 KRTAP29-1 KRTAP4-1 KRTAP4-12 KRTAP4-2 KRTAP4-3 KRTAP4-4 KRTAP4-5 KRTAP4-6 KRTAP9-1 KRTAP9-2 KRTAP9-3 KRTAP9-4 KRTAP9-8 KRTAP9-9 LACTB2 LEP LRRC3C LRRC69 LY96 MED1 MED24 MED30 METTL2B MMP16 MRPS28 MSC MSL1 MTBP MTSS1 MYC NBN NDUFB9 NECAB1 NEUROD2 NR1D1 NTAQ1 OPN1SW ORMDL3 OSGIN2 OTUD6B PAX4 PEX2 PGAP3 PIP4P2 PKIA PLXDC1 PNMT POU5F1B PPP1R1B PRRT4 PSMD3 RAPGEFL1 RBM28 RDH10 RIPK2 RNF139 RPL19 RPL7 RPSA2 SACK1A SAMD12 SLC26A7 SLC30A8 SNAI2 SND1 SNTB1 STAC2 STARD3 STAU2 STMN2 TAF2 TATDN1 TCAP TENM2 TERF1 THRA TMEM65 TMEM70 TNFRSF11B TPD52 TRAM1 TRPA1 TRPS1 TYW2 UBE2W WIPF2 XKR9 ZFHX4 ZHX1 ZHX2 ZNF100 ZNF208 ZNF257 ZNF429 ZNF43 ZNF431 ZNF493 ZNF626 ZNF675 ZNF676 ZNF681 ZNF704 ZNF708 ZNF724 ZNF729 ZNF730 ZNF737 ZNF800 ZNF91 ZNF98 ZNF99 ZPBP2
